Paper: PMC4346783
Source: Rummagene, which extracts columns of genes from supplementary tables. Genes are given as human symbols even where the study used another organism, and not in the table's order.

Column: 978-3-319-11158-2_Chapter_405.nxml--Innate_receptors
Caption: uses TRIF. Whereas TLR4 can utilize TIRAP or TRAM to recruit MyD88 or TRIF, TLR**2**  Innate receptors involved in immunity to influenzaVirus loadToll-like receptor (TLR)TLR3SLDVaccineTLR7TLR4RIG-1-Like receptor (RLR)RIG-INOD-Like receptor (NLR)NLRP3-ASC-Caspase-1 InflammasomeNOD2NLRX1
Genes (7): NLRX1, TLR7, RIGI, TLR4, TLR3, NOD2, SLC17A5
